Paper: PMC11347691
Gene lists read by software from the paper's tables and supplementary files (Rummagene). Names were converted to human gene symbols, whatever the organism studied; row order is not kept.

Column: 41467_2024_51680_MOESM12_ESM.csv--Protein; 41467_2024_51680_MOESM15_ESM.xlsx-Fig_S5C-Protein; 41467_2024_51680_MOESM15_ESM.xlsx-Fig_S5D-Protein
Genes (133): HSPA14, RTCA, ITGB1, RAB3B, USP14, ASPRV1, MTX2, H1-3, PEX16, HNRNPH2, CDH2, UBXN4, JAGN1, SDHAF1, UTP6, SF3B4, RAF1, KRT6B, GM2A, SLC35E1, ATG12, SPRR2E, COL1A2, MRPS24, CDSN, PWP1, MAP2K3, CTSC, TRA2A, CMC1, RNF20, NARS2, ERCC2, CDC40, RIF1, RMDN3, SERPINA3, SPRR1A, ENDOD1, CAPN1, COL5A1, SERPINB3, BCS1L, UAP1, MIPEP, CALM3, LGALS7, PIP, TNS1, SERPINB4, ANO10, LCN2, S100A8, NDUFA13, MRPS28, AZGP1, ALOX12B, LORICRIN, WASHC1, CCAR2, EEFSEC, PLOD2, TMTC3, CBX5, EIF3J, NOP9, CREG1, UQCC1, GET4, GDPD3, NAPA, LCE1A, TCF25, MRPS33, SET, AKR1C1, COX6C, POGLUT1, CSTA, FMC1, UBE2NL, RAB3GAP1, DCD, SOD1, LUC7L3, SYNGR2, KIDINS220, DSC1, APOD, RBBP5, MYL9, LPCAT1, ATG5, SNRPB2, MRPS18A, ATG16L1, CPSF3, RMDN1, KRT1, ASAH1, TOMM20, UGP2, GAPVD1, CTTNBP2NL, SEMG1, NDUFA8, HMGCS1, C1QBP, S100A9, S100A7, ARGLU1, COA5, PELO, MAIP1, MRPL10, CALML5, RMDN2, MCMBP, MAK16, HEXB, TIMM13, UFD1, VIRMA, TP53BP1, NHERF2, LYRM4, KRT9, SNX4, SH3BP4, PMM2, PTDSS1, CLTB, UQCC2

Column: 41467_2024_51680_MOESM15_ESM.xlsx-Fig_4B-Protein
Genes (14): UQCC2, FMC1, NDUFV2, SDHAF1, CMC1, COA5, NDUFA13, NDUFB10, NDUFA8, UQCC1, NDUFB9, COX6C, NDUFS5, NDUFB4

Column: 41467_2024_51680_MOESM15_ESM.xlsx-Fig_S2E-Protein
Genes (9): OMA1, DNM1L, MIEF1, MFN2, FIS1, MFN1, MFF, OPA1, YME1L1

Column: 41467_2024_51680_MOESM15_ESM.xlsx-Fig_S6B-Protein
Genes (9): ULK1, VDAC3, ATG5, VDAC2, ATG16L1, ATG7, ATG12, ATG2A, VDAC1

Column: 41467_2024_51680_MOESM15_ESM.xlsx-Fig_S6C-Protein
Genes (6): MAP1LC3B, RMDN3, SQSTM1, ATG7, WIPI2, GABARAPL2
